Paper: PMC3085936
Source: Rummagene, which extracts columns of genes from supplementary tables. Genes are given as human symbols even where the study used another organism, and not in the table's order.

Column: v1.xml-Table_1-Subject
Genes (7): PLAC8, C7, F2, ATP5PF, F7, F5, SUPT20H
